Source: Rummagene, which extracts columns of genes from supplementary tables. Genes are given as human symbols even where the study used another organism, and not in the table's order.

Genes (11): CDKN2A, UQCRH, TP53, UQCR10, UQCR11, UQCRB, UQCRFS1, UQCRQ, UQCRC2, UQCRHL, GAPDH
Column: 12967_2024_Article_5953.nxml-Table_1-Genes

Paper: PMC11662480
